Paper: PMC12024968
Source: Rummagene, which extracts columns of genes from supplementary tables. Genes are given as human symbols even where the study used another organism, and not in the table's order.

Column: biosensors-15-00210.nxml-Table_2-Biomarker_Name
Genes (6): BRIP1 CDH1 CHEK2 PALB2 PIK3CA PTEN
